Gene lists read by software from the paper's tables and supplementary files (Rummagene). Names were converted to human gene symbols, whatever the organism studied; row order is not kept.

Genes (5): SLC5A2, ASCC1, TTN, HTRA2, FLT4
Column: CGE-100-678.nxml--Gene
Caption: ACAD9 gene. Female carriers for an X‐linked condition were seen in three families (1, 4**3**)  Autosomal‐dominant mutations with potential clinical consequences for the tested individualSLC5A2FLT4TTNASCC1HTRA2GBA

Paper: PMC9290025
